Paper: PMC6625127
Source: Rummagene, which extracts columns of genes from supplementary tables. Genes are given as human symbols even where the study used another organism, and not in the table's order.

Column: MGG3-7-e00742-s001.docx-1-DERL2
Caption: 11 neocortical regions (primary auditory cortex [A1C], primary motor cortex [M1C], primary somatosensory cortex [**S1**)  Click here for additional data file
Genes (87): RYR3, PSMB5, PSMD14, PSMA4, RYR2, OS9, PSMA1, KCNK17, PSMB8, PSMA7, PSMD4, KCNK13, KCNIP1, KCNK9, KCNK3, KCNK2, PSMD10, SCN1A, PSMD13, PSMC5, SCN11A, PRKACA, PSMD5, SCN1B, NPPC, PSMA2, DHH, PSMB7, PSMC1, ORAI1, KCNJ2, KCNK15, PSMD9, ERLEC1, KCNK18, PSMB2, KCNK16, PSMB1, PSMD12, NPPA, KCNK12, KCNIP3, NOS1, PSMB11, SCN2A, PSMD3, KCNQ1, PSMB9, NPR1, PSMD8, PSMD6, PSMD1, KCNJ11, PSMC2, KCNK4, PSMB6, PSMB10, KCNJ12, PSMD7, NPR2, PSMC6, SCN2B, RANGRF, KCNK5, IHH, KCNK1, PSMC4, PSMA5, PSMB4, PSMA6, PSMA8, PSMA3, NKX2-5, KCNJ4, KCNJ14, KCNK6, SCN10A, KCNK10, PLN, PSMB3, KCNIP4, RYR1, KCNK7, PSMD2, KCNIP2, PSMD11, PSMC3

Column: MGG3-7-e00742-s001.docx-1-PSME1
Caption: 11 neocortical regions (primary auditory cortex [A1C], primary motor cortex [M1C], primary somatosensory cortex [**S1**)  Click here for additional data file
Genes (87): MCM5, EGF, MCM7, MYBPC2, AKT1, MYBPC3, DES, SCN4B, SCN8A, UBC, SCN3A, STIM1, CCNA2, ACTA2, PSME3, CD86, DYSF, CD19, UBA52, ANXA2, LMOD1, ACTN3, ORC6, SLC8A1, MYH3, CDT1, WWTR1, SCN3B, SHH, ACTN2, EGFR, BTC, PSME2, PSME4, SLC8A3, FZR1, MYL12B, MYH6, MYL1, ORC5, MCM4, TRPC1, ORC2, ACTG2, RB1, MYL2, MYL10, MCM2, SCN9A, ORC1, TNNI3, CAV3, SCN5A, CALD1, CDK2, MCM3, VCP, SRI, ORC4, ANXA6, PSMF1, CCNA1, SLC8A2, MCM6, SYVN1, MYBPC1, MYH11, CDKN1B, MYH8, MYL12A, TBX5, CDKN1A, ERBB2, CD28, ANXA1, CDC6, SEL1L, SLN, MCM8, SCN4A, ITGA1, SCN7A, UBB, CD80, ORC3, RPS27A, TRDN

Column: MGG3-7-e00742-s001.docx-1-ERBB3
Caption: 11 neocortical regions (primary auditory cortex [A1C], primary motor cortex [M1C], primary somatosensory cortex [**S1**)  Click here for additional data file
Genes (87): TPM2, FGFR2, MYLK, KLB, MYL5, IRS2, TNNI2, MYL4, MNAT1, GRB2, MYL3, NRG1, FGF3, FGF6, KL, FGF19, FGF17, ERBB4, CUL1, VCL, TNNT3, FGF8, FGF22, MAX, MYL7, MYC, CCND1, TMOD3, EREG, IER3, SORBS3, FGF5, TNNI1, FGF1, KITLG, LCK, TNNT1, CCNE2, INSR, CDK4, TNNC1, MYL9, TMOD4, TPM3, TNNT2, TRIM72, TMOD2, PXN, FYN, FGF9, IRS1, MYL11, TPM1, GAB1, FGF20, CCNH, TMOD1, SORBS1, FRS2, CDK7, MAPK3, FGF18, TPM4, TCAP, NEB, NRG3, FGFR4, MYL6B, FGF2, FGF4, HBEGF, TLN1, MYL6, FGFR1, FGFR3, MAPK1, FGF16, INS, VIM, FGF7, FGF10, FGF23, TNNC2, TTN, CKS1B, NRG2, KIT

Column: MGG3-7-e00742-s001.docx-1-NRG4
Caption: 11 neocortical regions (primary auditory cortex [A1C], primary motor cortex [M1C], primary somatosensory cortex [**S1**)  Click here for additional data file
Genes (86): SKP2, PPP2R5B, LYN, IL5RA, IL3, PDGFRB, RAC2, PIP5K1C, CSF2RB, VAV1, RHOG, CDC42, PPP2CA, PKMYT1, SKP1, PDPK1, ATM, PPP2R1A, IL2RG, PIK3CA, PIP5K1B, PPP2R5E, RAC1, PTPN6, IL3RA, CSF2, TRAT1, PDGFRA, POLA2, CCNE1, JAK3, PIP4K2C, PPP2R5C, IL5, WEE1, DHFR, AKT3, PIK3CB, PIK3R3, CSF2RA, E2F1, RHOB, PPP2R1B, FBXO5, SRC, CDC45, PIP4K2B, PRKCZ, FCER1G, LCP2, PTK6, GP6, PDGFA, AKT2, PPP2CB, IL2, PIP4K2A, CHEK2, CDC25A, PPP2R5A, PIK3R6, PDGFB, JAK2, RHOA, CDK1, LAT, CDC25B, PDPN, PIP5K1A, PPP2R5D, PIK3R1, PCNA, IL2RA, PIK3R2, JAK1, CHEK1, POLA1, IL2RB, PIK3CG, PLCG2, PTPN11, PIK3CD, PIK3R5, CCNB1, CLEC1B, GAB2

Column: MGG3-7-e00742-s001.docx-1-PPP2R3B
Caption: 11 neocortical regions (primary auditory cortex [A1C], primary motor cortex [M1C], primary somatosensory cortex [**S1**)  Click here for additional data file
Genes (86): CARD11, TGFB1, PHLPP2, LAMA2, TK2, DDR1, ITGA2, GMNN, BTRC, DDR2, SHC1, CASK, CD207, ITGB1, SDC4, TRAPPC4, MRC1, SDC3, HSPG2, SDC1, LAMA3, MCM10, THBS1, AGRN, CLEC7A, ITGB3, MALT1, ACTN1, CDC34, LAMC2, RRM2, SYK, NTN4, IKBKB, KRAS, CCL17, LAMB3, PRIM2, ICAM2, CLEC4D, ITGB5, CLEC4E, ITGA6, EP300, THEM4, CD209, NRXN1, PRKCA, HRAS, CARD9, PHLPP1, CCL22, SDC2, IKBKG, ITGAV, LAMC3, CLEC4C, CREBBP, VAV2, MAP3K14, LAMB1, ITGB4, CLEC4A, CHUK, LAMB2, IL1B, LAMA5, ICAM3, TFDP1, LAMA4, MRC2, LAMC1, BCL10, TNC, FCGR1A, CASP8, TRIB3, LAMA1, FBXW11, DAG1, PRIM1, VAV3, DMD, CLEC6A, PTEN, TYMS

Column: MGG3-7-e00742-s001.docx-1-TTR
Caption: 11 neocortical regions (primary auditory cortex [A1C], primary motor cortex [M1C], primary somatosensory cortex [**S1**)  Click here for additional data file
Genes (87): RAF1, ABCC9, UBE2M, RELB, ATP2B1, CACNB2, TAB1, HHAT, ATP2B4, ATP2B2, ADAM17, CDC7, ATP1A4, PPP3CB, UBE2D1, POLE, ANK3, CACNA1C, ATP1B1, CACNA2D1, TAB3, PPP3CA, NQO1, NOTUM, PAK3, NRAS, ALCAM, AZIN1, CACNA1F, ATP1B2, RPA2, ATP2A3, PRKACB, CACNA1D, ANK1, CACNA1S, UBE2D2, AKAP9, ATP1A1, VTN, OAZ3, PAK1, DBF4, PPP3R1, TRAF6, NFKBIA, PAK2, ATP1B3, PYCARD, NFATC2, RPA4, PRKACG, POLE2, MAP3K7, NFKB1, PRKCD, OAZ2, NFATC3, UBE2V1, AHCYL1, ATP1A2, ATP2B3, RPS6KA5, ATP2A2, RPA1, ASPH, ATP2A1, CACNA2D3, SCUBE2, UBE2N, CACNA2D4, CACNA2D2, RELA, ATP1A3, P4HB, ODC1, NFKB2, OAZ1, GPC5, RPA3, UBA3, CACNB3, ANK2, TAB2, DISP2, CACNB1, NFATC1

Column: MGG3-7-e00742-s001.docx-1-CACNB4
Caption: 11 neocortical regions (primary auditory cortex [A1C], primary motor cortex [M1C], primary somatosensory cortex [**S1**)  Click here for additional data file
Genes (87): CAMK2G, ITGA10, CAMK2B, KCNE5, CACNG2, KCNE3, FXYD3, DLG1, CACNG8, CAMK2A, CNTN1, FGF12, CAMK2D, CSNK2B, CACNG5, KCNE4, CACNG6, ITGA5, MSN, DCX, CHL1, HIPK2, FXYD4, NRP1, CACNG1, EPHB2, AP2A1, HSPA8, CALM1, FGF13, ITGA9, ITGA2B, DNM3, FXYD2, CNTN2, CSNK2A1, DMPK, FGF11, CORIN, GATA4, CLTA, KCNE1, CNTN6, CSNK2A2, FXYD1, CNTNAP1, EZR, KCND1, FXYD7, CD24, KCND2, CACNG7, DLG4, KCNE2, DLG3, AP2S1, ITPR3, DNM1, KCND3, NCAM1, HIPK1, ITPR1, KIF4B, KCNH2, L1CAM, AP2A2, FGF14, MAP2K2, KAT2B, MAP2K1, FKBP1B, AP2B1, DNM2, KCNQ3, CACNG3, NRP2, NFASC, FXYD6, KCNQ2, NRCAM, CLIC2, ITPR2, NCAN, AP2M1, DPYSL2, KIF4A, CACNG4

Column: MGG3-7-e00742-s001.docx-1-NUMB
Caption: 11 neocortical regions (primary auditory cortex [A1C], primary motor cortex [M1C], primary somatosensory cortex [**S1**)  Click here for additional data file
Genes (17): SPTBN2, SDCBP, RPS6KA4, RPS6KA1, RDX, SPTBN4, SPTBN5, SPTAN1, SPTB, RPS6KA2, SPTBN1, RPS6KA6, RANBP9, SHTN1, RPS6KA3, SPTA1, SH3GL2

Column: MGG3-7-e00742-s001.docx-2-0
Caption: 11 neocortical regions (primary auditory cortex [A1C], primary motor cortex [M1C], primary somatosensory cortex [**S1**)  Click here for additional data file
Genes (169): FGF9, PIP5K1A, FYN, IL5, SDC2, FGF18, CLEC1B, ATP1B2, ATP1B1, FGFR2, ATP1A2, PIK3R5, AKT3, IL2RG, FXYD2, INSR, CD86, PLCG2, ATP1B3, MAPK3, MAPK1, VAV1, ERBB3, PPP3CA, THEM4, ATP1A1, FGF3, EREG, NRG4, CLEC4D, LYN, PAK3, KITLG, IL3RA, PDGFA, NFATC2, IL2, JAK2, RHOA, FXYD1, GP6, RHOB, PIP5K1C, NRG3, PIK3CG, FGF13, RHOG, FGF16, FXYD3, FGF4, PIK3R2, FRS2, NRG2, PDPN, FGF14, NRG1, IRS2, PIP4K2B, LCP2, KIT, FGFR3, NRAS, PIP4K2C, NFATC3, MSN, PDPK1, FGFR1, FGFR4, PIK3R6, HBEGF, KL, PAK1, TRAPPC4, CD80, FCER1G, PIK3R3, FGF8, PRKCD, PRKCZ, ADAM17, PIK3CA, CSF2, PDGFRB, AKT1, FGF20, SHC1, MAP2K1, PRKCA, NFATC1, SYK, IL5RA, TRAT1, PIK3R1, EGFR, PTPN6, FGF7, BTC, FXYD7, PPP3R1, IL2RA, CLEC4C, FGF2, RAC2, AKT2, GAB1, CLEC7A, RAF1, FGF17, PTPN11, CDC42, PPP3CB, ATP1A3, SDCBP, RANBP9, JAK3, KRAS, HRAS, ERBB2, SDC3, MAP2K2, LAT, GAB2, CD19, FGF23, ATP1A4, CSF2RA, PIP5K1B, FXYD4, PDGFRA, JAK1, IL3, SLC8A1, CD209, FGF11, FGF19, LCK, VAV2, PHLPP2, KLB, PDGFB, ERBB4, FGF5, CLEC6A, FCGR1A, CD28, SRC, IRS1, DDR2, RDX, FXYD6, CSF2RB, GRB2, IL2RB, FGF10, PIP4K2A, PIK3CB, FGF1, PIK3CD, PHLPP1, PTK6, EGF, RAC1, FGF12, FGF6, VAV3, FGF22, EZR, CLEC4E, EPHB2

Column: MGG3-7-e00742-s001.docx-2-1
Caption: 11 neocortical regions (primary auditory cortex [A1C], primary motor cortex [M1C], primary somatosensory cortex [**S1**)  Click here for additional data file
Genes (101): KCNJ4, MYL6B, MYBPC2, TNC, ITGA9, TLN1, MYL5, LAMA5, ITGA10, DMD, ITGB3, LAMC1, MYL9, MYH11, CALD1, MYL7, TPM3, LAMA3, ITGA1, VCL, TMOD1, MRC2, VTN, ITGB4, TTN, TNNT2, LAMB2, ACTN3, ANXA2, TNNC1, ITGB5, MYL12A, LAMA1, MYL11, NTN4, TPM1, CHL1, TPM2, MYH3, DYSF, LAMC2, ICAM2, ITGAV, PXN, SORBS3, TGFB1, TNNI2, HSPG2, TNNT1, ITGA6, ITGA2, ACTG2, ANXA6, KCNJ2, DES, LAMA4, TNNI3, ITGA5, CNTN6, ACTA2, TNNC2, VIM, TCAP, KCNJ12, TPM4, TNNI1, TRIM72, LAMB1, TTR, LAMB3, AGRN, KCNH2, MYL4, MYBPC3, CAV3, ITGB1, ITGA2B, MYL12B, LAMA2, ANXA1, LAMC3, THBS1, MYL1, SDC4, DAG1, SORBS1, MYH8, MYLK, MRC1, MYH6, MYL3, MYL10, MYL2, ACTN1, NEB, LMOD1, TNNT3, MYL6, SDC1, ACTN2, MYBPC1

Column: MGG3-7-e00742-s001.docx-2-2
Caption: 11 neocortical regions (primary auditory cortex [A1C], primary motor cortex [M1C], primary somatosensory cortex [**S1**)  Click here for additional data file
Genes (100): UBA52, GPC5, CHEK2, FBXW11, PSMA1, PSMD14, CUL1, PSMA4, ODC1, SHH, OAZ3, SEL1L, OAZ2, PSMD7, RELB, RELA, VCP, CDC34, PSMD1, PSME2, PSMB3, NOTUM, PSMB8, OS9, PSMA3, NQO1, PSMC6, PSMB11, UBB, NFKB2, MAP3K14, UBE2M, HHAT, PSMD13, PSMD6, CCND1, UBA3, PSMD3, PSMB9, SKP2, UBE2D2, P4HB, CCNE2, CDKN1A, PSMB5, PAK2, DISP2, PSMA6, PSMA8, UBE2D1, PSMD4, PSMF1, GMNN, PSMC1, RPS27A, SKP1, CKS1B, FBXO5, PSMC5, NFKBIA, PSMD11, OAZ1, PSMD8, PSMB1, CDKN1B, PSMB6, PSMD9, PSMC3, FZR1, PSMD10, MYC, PSMB7, PSME3, PSMD12, UBC, DHH, PSMA2, CDC25A, IER3, PSMA5, PSMD2, PSMD5, NUMB, PSME1, PSMA7, ERLEC1, SYVN1, BTRC, PSMC4, ICAM3, PSMC2, PSME4, AZIN1, PTEN, NFKB1, DERL2, PSMB10, PSMB4, PSMB2, SCUBE2

Column: MGG3-7-e00742-s001.docx-2-3
Caption: 11 neocortical regions (primary auditory cortex [A1C], primary motor cortex [M1C], primary somatosensory cortex [**S1**)  Click here for additional data file
Genes (81): PRKACA, PPP2R3B, AHCYL1, ITPR2, KCNE1, CACNA2D2, CAMK2A, SLN, RYR3, CACNB2, CACNB1, CACNB4, SLC8A2, SCN2A, CLIC2, ATP2A2, CACNG2, CACNA1S, SLC8A3, ASPH, NOS1, RYR2, DLG3, DLG4, RYR1, ATP2B1, ORAI1, PPP2CA, SCN4B, TRDN, PPP2R5E, SCN7A, ABCC9, CACNG1, AKAP9, KCNQ1, ITPR1, PRKACG, PPP2CB, FKBP1B, ATP2B3, PPP2R1B, CACNG4, PRKACB, NRXN1, SCN1A, CACNA1C, TRPC1, CACNA2D1, ATP2A3, CAMK2D, KCNJ11, CACNA1D, CACNA1F, KCNE2, CACNA2D4, DMPK, CACNB3, STIM1, ITPR3, CACNG8, CACNG5, DLG1, PPP2R5D, CAMK2G, PPP2R5C, CACNA2D3, PPP2R5A, SRI, PPP2R1A, CACNG6, CASK, PLN, CAMK2B, KCNK5, CACNG3, PPP2R5B, ATP2B4, ATP2A1, ATP2B2, CACNG7

Column: MGG3-7-e00742-s001.docx-2-4
Caption: 11 neocortical regions (primary auditory cortex [A1C], primary motor cortex [M1C], primary somatosensory cortex [**S1**)  Click here for additional data file
Genes (71): RPA1, MCM5, MNAT1, CSNK2A2, SCN8A, NPPC, CDK1, CDC25B, DHFR, ORC4, GATA4, CCNA1, TRIB3, WEE1, RPA3, PCNA, DBF4, RB1, ATM, CSNK2A1, MCM2, EP300, POLA2, CSNK2B, TBX5, ORC3, POLE2, KAT2B, TFDP1, TYMS, HIPK1, CCNB1, CDK7, MCM10, CCNE1, E2F1, ORC5, MCM8, CCNA2, PKMYT1, CCNH, ORC6, CDK4, RPA2, MCM7, CDC45, HIPK2, CDK2, MCM3, NPPA, RRM2, MAX, CDC6, MCM4, NKX2-5, WWTR1, CREBBP, MCM6, CORIN, PRIM2, CDT1, NPR1, CDC7, CHEK1, POLA1, PRIM1, NPR2, ORC1, RPA4, POLE, ORC2

Column: MGG3-7-e00742-s001.docx-2-5
Caption: 11 neocortical regions (primary auditory cortex [A1C], primary motor cortex [M1C], primary somatosensory cortex [**S1**)  Click here for additional data file
Genes (49): DCX, RANGRF, AP2S1, SPTB, SPTBN1, CLTA, RPS6KA3, NRCAM, AP2A1, KIF4B, SCN5A, DNM1, NCAN, NRP2, NRP1, DPYSL2, CNTNAP1, RPS6KA5, SPTBN5, SPTBN2, AP2B1, AP2M1, L1CAM, ALCAM, KCNQ2, ANK1, KIF4A, SCN2B, CNTN2, RPS6KA4, SPTBN4, INS, CNTN1, RPS6KA6, CD24, NCAM1, KCNQ3, SPTAN1, DNM2, SPTA1, NFASC, RPS6KA2, SHTN1, ANK3, ANK2, AP2A2, SCN1B, RPS6KA1, SH3GL2

Column: MGG3-7-e00742-s001.docx-2-6
Caption: 11 neocortical regions (primary auditory cortex [A1C], primary motor cortex [M1C], primary somatosensory cortex [**S1**)  Click here for additional data file
Genes (18): UBE2N, TAB3, MAP3K7, CARD9, UBE2V1, IL1B, CHUK, TRAF6, MALT1, IKBKB, BCL10, PYCARD, CASP8, TAB2, TAB1, HSPA8, IKBKG, CARD11
